Gene lists read by software from the paper's tables and supplementary files (Rummagene). Names were converted to human gene symbols, whatever the organism studied; row order is not kept.

Genes (13): VEGFA IL27 CSF3 IL10 CCL4 FASLG IL9 IL15 CXCL11 LIF IL6 CCL25 IFNA4
Column: 12876_2016_Article_456.nxml--Transcript
Caption: In ileum with soy or milk diet, significant differences with **1**  Chemokines and cytokines mRNA expression of piglets. Data are from 6 male and 6 female piglets for each diet group. Data are presented as fold change ± SEM and fold changes are calculated with respective to sow group (1). Nonparametric 2-factor ANOVA analyses was carried out to determine the statistical significanceAMCFIIIL-8IL-15VEGFALIFFASLCXCL11CCL4CCL25IL-6IL-9IL-10IL-27IFNA4CSF3LOC100152038LOC100736831

Paper: PMC4804644
